Paper: PMC5073992 (part 4 of 4)
Gene lists read by software from the paper's tables and supplementary files (Rummagene). Names were converted to human gene symbols, whatever the organism studied; row order is not kept.

Column: 12859_2016_1219_MOESM5_ESM.xlsx-THCA-NodeName
Genes (930): PACSIN3, XPNPEP3, SRFBP1, DCDC2, SERTAD2, VSNL1, ZNF470, PIN1, MON2, BMPR1B, PBX3, ASPH, PARP9, WDR20, RERE, GNG12, LRRC4, KLK11, EEF1E1, ARL17A, MYRF, SCARB2, SCUBE1, SLC37A3, NPHP3, SYTL1, DRAM1, SUGT1, CYTH3, DYNLL1, ALG10, GPI, NCALD, RBFA, TBC1D19, SH3KBP1, TGFBR1, CAPZA1, PITRM1, NDUFB5, NSUN7, MAPK8, SRCIN1, TADA2B, UHMK1, EPHA10, FAM43A, CCNT2, ANTXR1, UBAP2L, EPOP, SLC6A16, SLC43A3, FIGN, DNAJC7, MYO5B, CD99L2, TJP1, SIGLEC6, FIP1L1, APH1A, CTBP2, RBM20, LDLRAD4, APOL3, PTPRU, NEXMIF, PRSS22, MRPL16, ZNRF3, RAPH1, RBMS2, CALR, TCF4, FFAR3, ITM2A, LRP12, CREM, ERC1, PCDHGA11, HOXB3, DOCK7, PDK3, TMEM140, HDAC10, MYO6, WDHD1, RALGPS1, NUMB, RDH11, MARCHF6, ZDHHC17, DOP1A, CGNL1, PIK3C2B, CDC50B, CXCL12, RNF182, MRO, SHE, AIF1L, MRPS7, SOX17, NGEF, QSER1, GSDME, PRICKLE2, SMC1B, LAMP2, SIGLEC15, WNT10A, PTTG1IP, FFAR2, ANP32A, CTNND1, EHMT2, GALNT12, CAPN5, FZD6, PCDHGB4, CNTFR, KLHL32, CBFA2T2, ATP13A2, ANKZF1, TENT4B, TMOD2, DYNC1I2, THRB, H3C10, SRGN, HIF1AN, N4BP2L2, ZNF615, PATJ, RARS1, PTPRM, NOVA1, ZNF555, GAS7, RABGAP1L, WDR17, LRATD2, IDH2, VAMP1, FUT4, APLP2, KLHDC7B, PCDHGB5, DLX3, IL21R, TRNAU1AP, AKT3, PBX1, SPOCK2, ABI2, OXNAD1, GNPDA1, ARCN1, PTPRT, MEGF11, NSMCE4A, RTL4, CORO2B, MCM7, RCSD1, PLS3, LRRC2, LRRC1, IKBKE, RNF40, MLLT6, WDR70, PRKN, MBOAT2, ZBTB34, ABHD2, TTLL10, RIMS2, ERBB3, PLEKHN1, PPFIBP1, SVIL, ADAM12, SPATA6, BFSP2, ABHD4, AMT, PML, RAB11FIP3, HECW2, GMDS, CCNE2, HMCES, GRIK3, SLAMF6, CLK4, PLA2G3, RAD52, IGFN1, ELFN2, SYNJ2, SAP30L, PIP4K2B, H1-10, SLC25A39, VAT1, BRD1, TRAF2, BCOR, P4HA2, RAD54L, MICAL2, RNF187, DUSP22, L2HGDH, YIPF5, TRERF1, STT3A, PIK3C2A, IQSEC2, COA1, ZNF592, MAGEF1, TCEAL4, C17orf107, BACH2, IFT80, FBXO28, IRF9, CLIP1, DAG1, LY9, LRAT, ACSL1, PLCL2, TXLNB, TM9SF4, C1QC, PEX2, HMGCL, MAPKAPK3, CYTH1, GARNL3, LAMP3, HPN, BDNF, SLFN5, ANXA3, CERS5, PPARGC1B, ZNF251, C10orf88, INTS6, ANXA4, NDFIP2, RNASET2, GPX8, PRSS12, KCNK10, SNX7, LSM14A, CCDC149, LRTOMT, DHX32, IKZF4, LMLN, AAR2, NECAP2, SYT12, IGFBP4, FXYD5, BEND7, PRIMA1, UVRAG, TMTC4, NCF1, NTRK3, OSBP, PRRG1, NOXRED1, ZNF687, SLC26A2, DENND5B, CD8B, TSPO, NOM1, PARP1, CALD1, RALY, TUBE1, WDR82, SLC22A15, TSHZ1, RPGRIP1, PRPSAP2, RNF213, POU3F1, ABHD12, NRARP, IRF4, SH2B3, TRPT1, WBP2, AIG1, ZBTB24, TMEM47, SLC1A2, SORT1, RNFT1, RNF115, SPINT1, GRB2, FLNB, ZNF780B, PWP2, SLC17A9, CTPS1, KANK2, TCAF2, TMEM214, SGCE, SEMA4B, KCNQ3, RAP1GAP2, ITPKB, LONP2, ARF6, CELF4, RASGRP3, LRRC57, RAF1, YWHAB, TXNL4A, PDPK1, SGMS1, ERLIN1, SAE1, LBR, KCNN3, VPS37A, ACER2, GRHL2, EDA, GPR107, BAIAP3, TOR1AIP2, HOPX, SLC17A5, VKORC1L1, CBFA2T3, SYNC, FUCA1, ZNF578, FBXO21, CTTNBP2NL, ATP10A, GLG1, MAP3K20, ARMCX3, GIMAP5, CCND3, ALCAM, TMEM163, HSD17B7, ALKBH3, FUT1, PNPO, NPTN, KLF12, SATB1, TRPC5, TAFA1, EVPLL, AHI1, PTGFRN, PTPRF, RNGTT, HDAC9, AP2A2, MED12L, TSPYL5, ADRB1, GPD2, TOMM7, RORA, CDC42EP3, REC8, MSS51, AFDN, ACTR2, ZYG11B, HECA, EYA2, KDM5B, LRRFIP1, IGFBP3, KLK10, PPIE, RBM15B, SLC26A7, SARAF, TRPC1, NAPA, TMCC1, NCAM2, FARP1, PTPRN2, RHPN2, POLE3, AHCYL1, SMPD3, GSK3B, SEL1L3, BANK1, GABRB2, RAB23, RPS6KA2, SLC27A5, DHX38, IRAK1, GEN1, TOB2, CYP2U1, PCSK2, ARAF, PHF21B, NOTCH1, NGFR, EPN2, AGPAT1, SHANK2, COL16A1, POPDC2, RBPMS2, TMEM68, ADISSP, RAB18, CPD, NIPAL3, RAVER2, GAS1, SYPL2, MARCHF3, ZNF304, CCNI2, HIPK2, PI4K2A, CCDC148, SLC35F3, PLXDC1, FAM120AOS, FAM78B, UBE2D2, ATP8B3, CPE, ZNF621, THSD4, RNMT, KCNN2, PRKRIP1, ANKS1A, BMP1, NTRK2, SLC11A2, LASP1, ZNF658, GPRASP1, SLC25A12, ZNF419, ERAL1, ZNF670, ZCCHC14, PCDHGB7, SRGAP1, PECR, KIF1C, ARHGEF4, E2F1, JMY, CALHM2, STEAP2, KCNJ11, ZNF652, HERC3, TLCD5, PI4KA, ARMC10, ACVR2A, ATF7IP2, TIPE1, TDRKH, C6orf132, ARHGEF6, CCNY, GAP43, PLEKHA2, MTMR10, SLC12A2, EEPD1, NFAT5, TRAF6, RBPMS, ZNF671, TJP3, ZFP36L1, PGAM1, ELF2, CCDC97, ZNF618, TRAF3IP3, PTPN18, SLC39A11, FAHD2B, PAIP1, GOLT1A, CGN, SAP30, EBF1, RPS3, TPM3, CPOX, HOMER1, ASAP2, BAG5, GLT1D1, CD59, MAPK12, SYT14, TCF3, STRBP, PAFAH1B2, RRP12, SDR42E1, DYSF, CLDN12, TOR1AIP1, RPRD1A, BAHD1, B4GALT1, CTDSPL, RGPD4, PLAG1, DCDC1, IGF2BP3, SNX1, UTRN, KCNE4, SCP2, LMAN1, DCBLD2, DISC1, CXCL11, TCTA, TAF4B, APOL6, PDCD6IP, TCF7L2, CMTM4, CEP295, ZNF662, DCANP1, TMC6, SEC22A, AGAP2, CCDC71, RETSAT, SLC25A21, TCF7, DCTN1, MIMS2, CPEB3, CEP126, SHROOM2, ZNF362, SLIT1, MAPK1, MEF2C, FCGRT, SLAMF7, FAM78A, ATP6AP1, NT5C2, EIF3A, ADAT2, SGK3, CAPRIN1, MAMLD1, CD1D, DOCK9, HGSNAT, TSFM, NALCN, RINL, WDR77, EIF1, VASH1, PRKCH, SUCO, SLC29A1, ANXA11, BTRC, NUMBL, RAB35, MREG, GNG4, RIMKLB, CMBL, CAPN2, MIOS, ZNF793, SIRT1, TRIM14, CFAP161, ZNF14, CSNK2A1, PRKACB, E2F2, ARHGAP1, CXCR4, IPO7, RASGRF1, PHF11, PTK7, TBC1D22A, SP100, LRRC8A, TSLIG3B, PARD3, GXYLT1, PRKCB, TNFRSF8, BAG1, ARRB1, SLC24A3, SC5D, LIMCH1, STAT5A, ANO5, MAP3K4, C1orf115, PDE4B, EBF3, VPS13D, ERBB4, TRIOBP, RTL6, PCF11, PIGM, PTCH1, TIMELESS, RGS14, GATAD1, WDR4, CCPG1, GLB1L2, ST6GAL1, POGZ, SUV39H1, MYBL2, FAM216A, KCTD11, NET1, PDP1, OLFML2A, BTBD3, OTULIN, PPP1R2, YAP1, GNG2, MTAP, TOX, ADGRV1, EXOC3L1, RAB11FIP4, DCUN1D5, BAZ2B, RTKN2, GRM4, RSBN1L, ATPAF2, PDGFD, SPRED2, KLHL13, BAG4, USP19, SLC25A11, SUSD1, CETP, CAPN7, PPM1M, ZNF626, TSN, PWWP2A, PDE5A, RNASE4, RUFY2, PPP1R16B, KRIT1, CLSTN1, KDSR, ANK3, CDV3, HNRNPD, ZNF395, DTX4, FCHO1, HERPUD1, MSRB3, IFT54, ZNF268, PYGL, ZNF319, HELQ, ANKRD29, HEATR5B, TRAK2, CBX2, EIF2B5, ARHGAP32, DENND2B, MXRA5, TMPRSS13, TNIP1, KHDRBS1, CYSTM1, MAML1, F11R, CCDC120, ENDOD1, RICTOR, HACD2, AGTR1, MEX3B, E2F7, ACTR1A, KIAA2013, RUFY3, FCSK, EFHD2, PLEKHA5, RAC1, PDXDC1, RTL10, RAD1, ST8SIA1, CTTN, FMNL3, MTA3, WDR72, TRIM58, PDSS1, MPRIP, LYSMD2, ZKSCAN7, PPP1CC, ARHGEF9, LRCH4, AMIGO2, WDR89, RPAIN, ATG16L1, CIROZ, ANK1, HMGCLL1, AFG3L2, SH3BP2, AKAP7, TRAF3, CORO2A, FMR1, VANGL1, PMPCA, DDA1, DSG2, DLG2, FADS2, TNS3, FGD1, CFAP97, BRD8, AGMAT, DUS2, GATA5, MSX1, CCNH, KLRG1, FAM120C, AMOT, PPP1R14C, CCDC141, PTCD3, ZDHHC9, NDUFA1, KCNIP2, ARL11, LRCH2, ZNF780A, SUGP2, WASF3, TMC8, SMYD2, RIMS4, RANBP17, CD79A, EIF4G3, SERPINE2, WWC2, PARD3B, NUP210L, H6PD, LSM10, FIBIN, CAMK1, PARVA, STRA6, SP140, BCL7B, EPB41L1, ZNF436, NCAM1, ZNF853, TEAD1, ANOS1, CHCHD7, APOE, BLMH, SLC4A4, RAPGEF2, CLMN, ARHGAP19, ERMP1, PCYT2, BMP6, SH3BGRL2, ZNF248, GFOD1, TBC1D7, IGF1R, EML6, DTX1, BCL11B, TSTD2, TMEM237, ADAMTS14, NFATC3, SPIN1, TMEM87A, SAV1, MVD, SMAD2, RFX8, PTPN14, NPC1, MSH2, FCRLA, CAMK4, SYT11, STK4, EHBP1, SMAD1, ANKS6, DCBLD1, MARCKS, TTBK1, CPLANE1, RNF122, TMEM184A, SDC3, TPD52L2, FBXO34, PC, DSN1, DGKE, EYA1, BUB1B, PPFIA1, PXDNL, TMEM37, ESR1, NDUFA2, DPY19L4, INO80D, SESN2, GABRB3, PLXNC1, ERMAP, FRS3, FSCN1, SSTR2, UBXN7, ENTPD1, QTRT2, SMO, LILRB1, PHKA2, VRK3, TNFAIP8, RASSF2, HECTD2, PISD, BTBD9, NXPH3, OTUD7B, PDE1C, SERINC5, NBPF3, SAMD12, NSUN3, AKAP9, CGGBP1, SNF8, KCNJ10, TTC17, SACS, ITGA9, ADIPOR2, CD180, TPI1, AMMECR1, ZFP28, COG5, TRIM13, PKP2, SLC35F4, SLC39A1, DHX8, POLR2G, LMO2, TULP3

Column: 12859_2016_1219_MOESM5_ESM.xlsx-UCEC-NodeName
Genes (146): TNFSF13, PHLDB2, TWSG1, STK4, CBX1, PARP11, DSTYK, FYCO1, SPPL2B, NDFIP2, CIRBP, MYNN, CYB5D2, POGLUT2, NXPH3, FYTTD1, DHX32, MRE11, HEG1, KIAA1671, YIPF4, UBE2V2, ADAM23, ZC3H7B, TBC1D8, ICE1, KLHL29, HMGCL, ACAP2, PRNP, NT5C2, USP13, LDLRAD3, HERC3, RPP14, COL6A3, CDS1, ZC3H12B, ARHGEF5, RIGI, AMPD3, GLE1, ARSD, HOXB5, ADCY1, TUBGCP3, GSTK1, SCAMP4, AP3D1, MAN1A1, PAFAH1B1, SCAMP2, CELSR1, CARMIL1, TJP3, KLF5, FCSK, MTMR9, QKI, PHTF2, TNK1, CNDP2, IL20RA, TMC4, REPIN1, ERBB3, ZBTB45, SORBS1, RHPN2, PIP4P2, FBXO7, CCDC50, ARL8B, FBXL7, RAD1, KIAA1586, NPEPL1, EIF5A2, PAK2, KIF12, PMM1, FAM219A, ZNF566, TTLL7, PPP2R3C, ST6GALNAC3, PRTFDC1, TCEAL7, ARFIP2, CD2AP, ELK3, GOLT1B, CCDC88A, RUSF1, TCF7L1, MACF1, THOP1, CCNYL1, SH3PXD2A, KLHL24, PDS5B, PARM1, STK26, AP4S1, CIB1, CDC42, HOXA11, BTBD10, GTF2IRD2, SYNGR2, PWP1, LLGL2, SMC3, ITSN1, NEIL1, PRRG4, KCMF1, ATP13A2, TMBIM6, NAV1, CCDC43, ATP9A, GPRC5C, POPDC1, CORO1C, RAB11FIP1, TXK, TXNDC9, DCUN1D1, RBMS1, SACS, PCDHGB7, ETS1, ITPR3, PRRG1, ZDHHC1, ZNF33B, DNAJC24, PTPN3, EXT2, HYCC1, CUL2, GLI3, CNTLN, ZNF568, CENPL

Column: 12859_2016_1219_MOESM9_ESM.xlsx-Additional_file_9_csv-gene
Genes (94): PLXNB2, TRIM4, CDKAL1, ARCN1, FCF1, NCS1, SMTN, EGLN1, ACOT11, PTK7, RNF144B, SARM1, PYGB, ZNF667, SLC45A1, ENPP5, TBC1D13, GTF2IRD2, ZNF585A, KIAA1549, SLC25A23, ZNF568, WDR91, IDH3A, RRM2, CHODL, ZNF385A, SOX21, CYCS, EPB41L4B, SOX6, CCNB1, VDR, TBC1D15, INVS, DIS3L, TMEM140, ZNF853, BMI1, VIPR1, ZBED4, PPT1, KCNK6, CHCHD7, STRBP, KIF1B, SKAP1, ACVR2B, PPARD, IL11, SP4, THOC3, PITX1, TRIM34, PDPN, NLN, GNAS, RAB14, GANAB, USP47, TSHZ3, WDR76, GATB, H2AZ2, UNK, RGS6, CAMKK1, ADAMTS14, FAM110C, MTMR10, RUNX1, SPRED2, RTKN2, PLD2, NRP2, FXR1, HNRNPA3, SHANK2, EPS8L2, CAVIN1, PSMC3IP, DBF4B, LCORL, ZFHX3, XK, STRIP1, PARD6G, SLC44A2, GLOD4, BAZ2A, SRPX2, GNB1, PTRH2, CARD14
